Paper: PMC7611572 (part 2 of 2)
Gene lists read by software from the paper's tables and supplementary files (Rummagene). Names were converted to human gene symbols, whatever the organism studied; row order is not kept.

Column: EMS126856-supplement-Supplementary_Data_Set_3.xlsx-1_ductal_orange-Names
Caption: data set confirmed the presence of ductal cell subtypes in the PDLOs (Fig. 7a, **Supplementary Data 3**)
Genes (297): ABCC3, ACADVL, ACTB, ACTG1, ACTN4, AGPAT2, AGT, AHNAK, AK1, ALDH1A3, ANKRD36C, ANXA11, ANXA2, ANXA3, ANXA4, ANXA5, AQP1, ARL6IP1, ARL6IP5, ARPC1B, ATP1A1, ATP1B1, B2M, BACE2, BICC1, BIRC3, BLVRB, C1R, C1S, C3, CALM2, CAPN1, CAPN2, CARHSP1, CASP4, CAST, CAV2, CCL2, CCN1, CCN2, CD151, CD24, CD44, CD47, CD59, CD63, CD74, CD9, CDC42EP1, CFB, CFI, CFL1, CFTR, CIMAP1B, CLDN1, CLDN10, CLDN3, CLDN4, CLDN7, CLIC1, CMTM7, COMT, COMTD1, CREB5, CRP, CTSA, CTSD, CTSH, CTSS, CXCL1, CXCL16, CXCL2, CXCL6, CXCL8, CYSTM1, DAZAP2, DCDC2, DDIT4, DDT, DEFB1, DHRS7, DUOX2, DUOXA2, DUSP1, EDN1, EEF1A1, EFNA1, EGR1, EHF, EIF1, ELF3, ENO1, EPCAM, FAM3B, FOS, FTH1, FXYD2, GABARAP, GADD45B, GBP2, GDF15, GGT1, GNG11, GPRC5B, GPX2, GRN, GSN, GSTP1, GYPC, H3-3B, HIF1A, HLA-A, HLA-B, HLA-C, HLA-DRA, HLA-DRB1, HLA-E, HNMT, HSPB1, HSPB8, ICAM1, ID2, IER2, IER3, IFITM2, IFITM3, IGFBP7, IL32, IRF1, ITGA3, ITGB1, JAK1, JUN, JUNB, JUP, KLF6, KRT18, KRT19, KRT23, KRT7, KRT8, KRT80, LAD1, LAMB3, LAMC2, LCN2, LGALS1, LGALS3, LGALS3BP, LGALS4, LGALS9, LIPH, LITAF, LMNA, LRG1, LY6E, MALL, MICOS10, MICOS13, MMP24OS, MMP7, MSN, MT-CO1, MT1E, MT2A, MUC20, MVP, MYH9, MYL12A, MYL12B, MYL6, NAMPT, NCEH1, NCOA7, NDRG2, NEURL3, NFIB, NFKBIA, NFKBIZ, NHERF1, NUPR1, OLFM4, OPTN, PDLIM1, PDLIM3, PDZK1IP1, PFKFB3, PFN1, PGLS, PLAUR, PLP2, PLPP2, PLSCR1, PMEPA1, POLD4, PPIC, PPP1R15A, PRDX1, PRSS22, PRSS8, PSAP, PSMB8, PSMB9, PSME1, PTMA, PTP4A1, PYCARD, RBP1, RHOC, RND1, RNF213, RPL13A, RPL31, RPL7, RPLP1, RPLP2, RPS17, RPS20, RPS27, S100A10, S100A11, S100A14, S100A16, S100A6, SAT1, SCTR, SDC4, SDCBP, SEL1L3, SERINC2, SERPINA1, SERPINA5, SERPING1, SH3BGRL3, SLC34A2, SLC39A1, SLC43A3, SLC4A4, SLFN5, SLPI, SMIM22, SOD2, SOD3, SOX4, SP100, SPINT1, SPP1, SPTBN1, SQSTM1, ST14, STAP2, SUPT4H1, SYNGR2, TACC1, TACSTD2, TAGLN2, TAPBP, TAX1BP3, TCIM, TESC, TFPI, TFPI2, TGM2, TINAGL1, TM4SF1, TMBIM1, TMBIM6, TMC5, TMEM51, TMEM54, TMSB10, TMSB4X, TNFAIP2, TNFRSF12A, TNFSF10, TNIP1, TPM1, TPM4, TRIM47, TRPV6, TSPAN15, TSPAN8, TSPO, TUBB6, TYMP, UBC, UBD, UGCG, VAMP8, VCAM1, VNN1, VTCN1, WWTR1, ZBTB20, ZC3H12A, ZFP36, ZFP36L1

Column: EMS126856-supplement-Supplementary_Data_Set_3.xlsx-2_endocrine_dark_green-Names
Caption: data set confirmed the presence of ductal cell subtypes in the PDLOs (Fig. 7a, **Supplementary Data 3**)
Genes (291): ABCC8, ABHD15, ACLY, ALCAM, ALDH1A1, ALDOA, ANKH, ANXA6, APBB1, APLP1, APOH, ARFGEF3, ARHGAP1, ARX, ATP5F1A, ATP5F1B, ATP5F1C, ATP5F1D, ATP5F1E, ATP5IF1, ATP5MC1, ATP5MC2, ATP5MC3, ATP5ME, ATP5MF, ATP5MG, ATP5MJ, ATP5MK, ATP5PB, ATP5PD, ATP5PF, ATP5PO, ATP6AP1, ATRAID, B2M, BEX3, BUD23, C14orf132, C2CD4A, C2CD4B, CACNA1A, CACNA1C, CACNB2, CADPS, CALM1, CALY, CAMK2B, CAMK2G, CBX6, CD63, CD82, CD99L2, CDK5R2, CELF3, CFC1, CHGA, CHGB, CIAO2B, CLU, CNIH2, CNTN1, COPS9, COTL1, CPE, CPLX2, CRH, CRIP2, CRMP1, CRYBA2, CST3, CYSTM1, DEPP1, DNAJA4, DNAJC12, DPP6, EEF1A1, EEF1A2, ELAPOR1, ELL2, ELOB, ELOC, EMC10, ENPP2, ERO1B, F10, FAM167A, FAM234A, FAP, FEV, FOS, FSTL5, FTL, FXYD5, GABARAP, GABRB3, GAD2, GADD45G, GAPDH, GC, GCG, GCH1, GDI1, GLS, GNAO1, GNAS, GNAZ, GNG2, GNG4, GPX1, GPX3, GRIA3, HEPACAM2, HLA-A, HLA-E, HNRNPDL, HSP90AB1, IDS, IL6R, INA, INHBA, INSM1, IRX2, ISL1, ITM2B, JUNB, KCNH6, KCNJ6, KCNK16, KCNMA1, KCNMB2, KCTD12, KIF1A, LGALS3BP, LOXL4, LRP11, LYSMD2, MAFB, MAMLD1, MAN1A1, MANEAL, MAP1B, MAPK8IP2, MATR3, MBOAT4, MIA2, MICOS10, MOB1B, MPC2, MRC1, MUC13, NAA20, NAV1, NAXE, NDUFAF8, NECTIN2, NENF, NEUROD1, NFASC, NKX2-2, NLRP1, NOL4, NPDC1, NRXN1, P4HTM, PAK3, PALLD, PAM, PAPPA2, PAPSS2, PARM1, PAX6, PCSK1N, PCSK2, PDE4D, PDE4DIP, PDK3, PDK4, PEMT, PKM, PLD3, PLP2, PLPP5, PLPPR2, PPP1R1A, PPP2R2B, PRELID3B, PRKAR1A, PSAP, PSD, PTP4A1, PTP4A3, PTPRN, PTPRN2, QDPR, QPCT, RAB3B, RAB3C, RACK1, RAP1GAP2, RASD1, RCAN2, RETREG2, RFX6, RGS4, RGS9, RHBDD2, RIIAD1, RIMBP2, RNASEK, RPL3, RRAGD, RTL8C, RTN1, RTRAF, RUNDC3A, SARAF, SCAMP5, SCARB2, SCG2, SCG3, SCG5, SCGB2A1, SCGN, SDC2, SEC24D, SELENOF, SELENOH, SELENOK, SELENOT, SELENOW, SERPINE2, SEZ6L, SEZ6L2, SH3GL2, SLC22A17, SLC29A1, SLC29A4, SLC30A8, SLC7A14, SLC7A2, SLC7A8, SMARCA2, SMIM24, SMOC1, SMPD1, SNAP25, SNU13, SPINT2, SRPRA, SSTR2, ST18, STMN2, STX1A, STXBP1, SURF4, SYP, SYT4, SYT5, SYT7, TAPBP, TENT5A, TIMP1, TM4SF4, TMA7, TMEM164, TMEM176A, TMEM176B, TMOD1, TPD52, TRAPPC5, TRIR, TSPAN7, TTC39A, TTR, TUBA1B, TUBA4A, TUSC3, UBB, UBE2QL1, USH1C, VAMP2, VGF, VLDLR, VSTM2L, VWA5A, VWA5B2, WDR83OS, WFS1, WNT4, ZDHHC14, ZFP36

Column: EMS126856-supplement-Supplementary_Data_Set_3.xlsx-3_ductal_red-Names
Caption: data set confirmed the presence of ductal cell subtypes in the PDLOs (Fig. 7a, **Supplementary Data 3**)
Genes (295): ABHD3, ABRACL, ACTN4, ADAM9, AFP, AGPAT2, AGR2, AHNAK, AHR, AMN, ANXA1, ANXA2, ANXA3, APOA2, APOB, APOC3, AREG, ARHGDIA, ARPC1B, ARPC2, ASL, ASPH, ATF3, ATP5F1E, ATP5IF1, ATP5ME, ATP5MF, ATP5MG, ATP5MJ, ATP5MK, B4GALT1, BCL2L1, C19orf33, C1orf116, C6orf132, CAP1, CAPG, CAPN2, CARD19, CAST, CAV2, CD151, CD2AP, CD9, CDH17, CDHR5, CDKN1A, CDKN2B, CDX2, CEBPA, CFLAR, CHMP2B, CHP1, CLDN1, CLDN4, CLDN7, CLIC1, CLTB, COMT, CORO2A, CST3, CSTB, CTNNA1, CTSA, CTSB, CTSE, CTTN, CXCL16, CYBA, CYP1A1, DAZAP2, DGAT1, DHRS7, DOCK5, DPP4, DSG2, DUSP4, EDN1, EEF2, EGFR, EHD1, EHD4, EIF2S2, EIF6, ELF3, ELOB, ELOVL1, EPS8L2, EPS8L3, EZR, F11R, F2RL1, F3, FABP1, FAM177A1, FAM3C, FBLIM1, FBXO2, FCGRT, FGA, FGB, FHL2, FLNA, FLNB, FOSL2, FXYD3, GADD45A, GALNT3, GLTPD2, GNG12, GOLM1, GPRC5A, GSN, GSTP1, GUCY2C, HEBP2, HEPH, HGD, HLA-C, HPGD, HSD17B11, IER2, IL18, IL2RG, IL32, INAVA, INF2, ISG20, ITGA2, ITGA3, ITGB4, ITGB6, ITPR3, JAK1, JOSD1, JPT1, JUNB, JUP, KCNK6, KIF1C, KLF5, KLF6, KRT18, KRT19, KRT8, LAD1, LAMA3, LAMB3, LAMC2, LASP1, LDLR, LGALS3, LIPH, LMNA, LMO7, LRP10, LRRC8A, LRRFIP1, LSR, LY6E, LYZ, MACC1, MAFF, MALL, MAPK3, MEP1A, MET, MGLL, MICAL2, MISP, MMP1, MMP14, MMP24OS, MSMO1, MT-ATP6, MT-CO1, MT-CO2, MT-CO3, MT-CYB, MT-ND1, MT-ND2, MT-ND3, MT-ND4, MT-ND5, MVP, MXD1, MYH14, MYL12A, MYL12B, MYO5B, MYOF, NCOA7, NECTIN2, NQO1, OCIAD2, OPTN, PCSK5, PDCD6IP, PDP1, PDXK, PEDS1, PERP, PFN1, PHLDA2, PKP3, PLAC8, PLAUR, PLCD3, PLEC, PLLP, PMEPA1, PPDPF, PPIC, PPP1R15A, PRDX1, PRDX5, PRELID1, PRR13, PRSS22, PRSS8, PTTG1IP, PVR, RAB11FIP1, RAB5IF, RACK1, RALB, RAMP1, RASSF6, RBM47, RDH10, REEP6, RFLNA, RHOC, RHOD, RHOF, RND1, RND3, RPS27L, RRAS, RRBP1, S100A10, S100A11, S100A13, S100A14, S100A16, S100A6, S100P, SAT1, SDCBP2, SELENOK, SELENOS, SEM1, SEMA3B, SERINC2, SERPINB1, SFXN3, SH3BGRL3, SLC16A3, SLC44A4, SLC67A1, SLC7A7, SNAP23, SPINT1, SPTBN1, SREK1IP1, ST14, STXBP2, SULT1E1, SYAP1, TAX1BP3, TENT5A, TES, TFF1, TFF2, TFPI, TM4SF1, TMBIM1, TMC7, TMOD3, TMSB10, TNFRSF12A, TNIP1, TPM3, TSPAN1, TUBA1C, TXN, UGCG, UGT2B11, USH1C, USP53, VASP, WDR1, YWHAZ, ZFP36, ZYX

Column: EMS126856-supplement-Supplementary_Data_Set_3.xlsx-4_progenitor_purple-Names
Caption: data set confirmed the presence of ductal cell subtypes in the PDLOs (Fig. 7a, **Supplementary Data 3**)
Genes (297): ADGRG6, ADH5, AFDN, AKIRIN1, ALYREF, AMOT, ANP32A, ANP32E, ANXA3, AP2S1, APOA1, APOE, ARF5, ARID3A, ARL3, ATP2B1, ATP5F1A, ATP5F1B, ATP5F1C, ATP5IF1, ATP5MC2, ATP5MC3, ATP5MF, ATP5MG, ATP5MJ, ATP5PF, ATP5PO, BASP1, BCLAF1, BEX1, BEX3, BMP2, BOD1, BOD1L1, BPTF, BTF3L4, BUD23, C1QBP, CALD1, CALU, CBX1, CBX3, CBX5, CCAR1, CCN1, CCT2, CDH2, CDH6, CDK2AP1, CDK4, CENPV, CENPX, CHLSN, CIAO2B, CKAP4, CKB, CKS1B, CKS2, CLDN6, CNIH4, CNN3, COA1, COL18A1, COL2A1, COL4A5, COPS9, COXFA4, CSPP1, CSRP2, CTNNBIP1, CTXN1, CYREN, DBN1, DCUN1D5, DDAH2, DEK, DHX36, DLK1, DNAJC9, DNMT1, DTYMK, EIF1B, EIF3A, EIF5, ELAVL1, ELOC, ENAH, ENC1, ENY2, EXOSC3, EZH2, FBLN1, FKBP3, FLRT2, FLRT3, FN1, FSCN1, FSTL1, FUS, FXR1, FZD5, G3BP1, G3BP2, GCSH, GGH, GLRX5, GPC3, GTF2A2, GTF2I, H2AZ1, H2AZ2, HACD3, HDAC2, HDGFL3, HELLS, HES4, HIKESHI, HMGA2, HMGB2, HMGB3, HMGN1, HMGN2, HMGN3, HNRNPA3, HNRNPAB, HNRNPD, HNRNPDL, HNRNPH1, HNRNPM, HNRNPR, HYAL2, IGDCC3, IGF2BP1, IGFBP2, ILF3, ITM2C, JAG1, JPT1, KDM5B, KHDRBS1, KIF5B, KPNA2, KRAS, KRR1, LBR, LDHB, LIMD2, LIN28A, LSM3, LSM4, LSM5, LSM6, LSM8, LUZP1, LYPD6B, MACROH2A1, MACROH2A2, MAD2L1, MAGOH, MARCKSL1, MCM3, MCM7, MCRIP1, MDK, MESD, MEX3A, MFAP2, MFGE8, MICOS10, MIDN, MRPL11, MRPL51, MRPS26, MRPS6, MRS2, MT-ND4L, MT-ND6, MYH10, NAE1, NASP, NBDY, NECTIN2, NSD3, NT5DC2, NUCKS1, NUCLEOLIN, NUTF2, ODC1, ORC6, PAFAH1B3, PBRM1, PCM1, PIN1, PKP2, PLEKHJ1, PLEKHO1, PNN, PPIG, PPP4C, PPP4R2, PRDX2, PRDX6, PRKDC, PRMT1, PRPF40A, PRRC2C, PRTG, PRXL2A, PSIP1, PSMA4, PTMS, PXDN, RAB34, RANBP1, RBIS, RBM17, RBM25, RBM8A, RBMX, RBX1, RCN2, RDX, RESF1, REST, RO60, RPAIN, RPN2, RTF1, RTRAF, SELENOH, SELENOK, SELENOW, SEM1, SEPTIN11, SEPTIN7, SERINC5, SET, SF3B6, SFPQ, SINHCAF, SIVA1, SKA2, SLBP, SLC2A3, SLC38A1, SLC39A10, SMARCA5, SMARCC1, SMC3, SNF8, SNRNP25, SNRPB2, SNRPD1, SNRPE, SNRPF, SRRM2, SRSF10, SRSF2, SRSF3, SRSF7, SRSF9, SSB, SSBP1, STMN1, STMP1, STOML2, SUMO1, SUPT16H, SYNCRIP, TCAF1, TCEAL9, TDG, TFAM, THRAP3, TMEM98, TMPO, TMSB15A, TPR, TPRKB, TRAF4, TRIM24, TRIM28, TRIR, TSPAN6, TUBB2B, UBE2E3, UBE2I, UBE2S, UBE2T, UFD1, UQCC2, UTRN, VTN, XRN2, YTHDF2, ZC3H13, ZNF326

Column: EMS126856-supplement-Supplementary_Data_Set_3.xlsx-5_acinar_brown-Names
Caption: data set confirmed the presence of ductal cell subtypes in the PDLOs (Fig. 7a, **Supplementary Data 3**)
Genes (293): AADAC, ABCC3, ACTG1, ADGRE5, AKR1C1, AKR1C2, AKR1C3, AKR7A3, ALB, ALDH1A1, ALDOB, AMY2A, AMY2B, ANGPTL4, ANPEP, ARHGDIG, ASS1, ATF4, AZGP1, B2M, BACE2, BAIAP2L1, BCAT1, BCL2L15, BCL3, BHLHE40, BIRC3, BLVRB, BNIP5, C3, CA12, CAPN2, CASP4, CCL2, CCN1, CD24, CD44, CDC42EP1, CDKN1A, CEBPD, CEL, CELA2A, CELA2B, CELA3A, CELA3B, CFB, CIAO2B, CISD3, CLDN4, CLPS, COMTD1, COXFA4L3, CPA1, CPA2, CPA4, CPB1, CTRB1, CTRB2, CTRC, CTRL, CUZD1, CXCL17, CXCL2, CXCL8, DDT, DEFB1, DPEP1, DUOX2, DUOXA2, DUSP4, EEF1A1, EEF1B2, EEF1D, EFHD2, EHD2, EIF4EBP1, ELF3, FAM3B, FBXO2, FGL1, FKBP11, FOXD2, FSTL3, FTH1, FTL, FXYD3, G0S2, GALNT2, GATM, GDF15, GNG12, GP2, GPX2, GSTA1, GSTA2, HLA-E, HOMER2, HSPB1, HTR3A, IFITM3, IL32, ISG20, ITGA2, ITGB6, ITPRID2, KCNK3, KLK1, KRT18, KRT7, KRT8, KRTCAP3, LAMB3, LCN2, LDHA, LGALS1, LGALS2, LGALS9, LTB, LTBR, LYN, MGST1, MICOS10, MICOS13, MLXIP, MSN, MT1E, MT1G, MT2A, MTLN, MTUS1, MUC1, MVP, MXRA5, MYH9, NFIB, NFIC, NFKBIA, NFKBIZ, NIBAN1, NIBAN2, NNMT, NOP53, NUPR1, OAF, OLFM4, OSMR, P4HB, PDIA2, PDZK1IP1, PGLS, PGM1, PLA2G1B, PLP2, PLTP, PNLIP, PNLIPRP1, PNLIPRP2, POLD4, PRSS1, PRSS2, PRSS3, PRSS8, PSMB8, PSMB9, PTMA, PTP4A1, RAB11FIP1, RACK1, RAMAC, RARRES2, RASGRP3, REG1A, REG1B, REG3A, REG3G, RNASE1, RNF213, RPL10, RPL10A, RPL11, RPL12, RPL13, RPL13A, RPL14, RPL15, RPL17, RPL18, RPL18A, RPL19, RPL23, RPL24, RPL26, RPL27, RPL27A, RPL28, RPL29, RPL3, RPL31, RPL32, RPL34, RPL35, RPL35A, RPL36, RPL36A, RPL37, RPL37A, RPL38, RPL4, RPL41, RPL5, RPL7, RPL7A, RPL8, RPL9, RPLP0, RPLP1, RPLP2, RPS11, RPS12, RPS13, RPS14, RPS15, RPS15A, RPS16, RPS17, RPS18, RPS19, RPS2, RPS20, RPS23, RPS24, RPS25, RPS27, RPS27A, RPS28, RPS29, RPS3, RPS3A, RPS4X, RPS5, RPS6, RPS8, RPS9, RPSA, S100A11, S100A6, SAT1, SDC4, SDCBP2, SELENOM, SERPINA3, SERPINA4, SERPINB1, SERPINI2, SLC25A37, SLC38A5, SLC39A14, SLC43A1, SMIM22, SOD2, SPINK1, SQSTM1, SYCN, SYNGR2, TACSTD2, TAGLN2, TAPBP, TC2N, TCEA3, TCIRG1, TESC, TKT, TM4SF1, TMBIM1, TMC5, TMEM52, TMPRSS2, TMSB4X, TNFAIP8, TNFSF10, TPST2, TPT1, TRIB2, TRIM47, TSPO, TUBA1C, TYMP, UBA52, UBD, UGDH, VAMP8, WDR83OS, ZFP36L1

Column: EMS126856-supplement-Supplementary_Data_Set_3.xlsx-6_endocrine_pink-Names
Caption: data set confirmed the presence of ductal cell subtypes in the PDLOs (Fig. 7a, **Supplementary Data 3**)
Genes (290): ABCC8, ACSL1, ADCYAP1, AHCYL1, ALCAM, ALDOA, ALDOC, ALKBH5, AMPD2, ANKH, ANXA6, APLP1, APOBEC2, ARF1, ATP2A3, ATP5F1A, ATP5F1B, ATP5F1C, ATP5F1D, ATP5F1E, ATP5IF1, ATP5MC1, ATP5MC2, ATP5MC3, ATP5ME, ATP5MF, ATP5MG, ATP5MJ, ATP5MK, ATP5PB, ATP5PD, ATP5PF, ATP5PO, ATP6AP1, ATP6V1A, ATP6V1E1, ATP9A, BEX3, BMP5, C14orf132, C1QL1, C2CD4A, C2CD4B, CAMK2B, CD99, CDK5R2, CDKN1C, CFC1, CHGA, CHGB, CHPF, CIROZ, CNIH2, CNTN1, COPS9, COX7A1, CPE, CPLX2, CRIP2, DDR1, DEPP1, DHRS2, DNAJB9, DNAJC12, DPP6, DUSP26, EDN3, EEF1A1, EEF1A2, EEIG1, EIF1, EIF4A2, ELAPOR1, ELAVL4, ELMO1, ELOB, ELOC, ENDOD1, ENO2, ENPP2, ENTPD3, EPAS1, ERO1B, ESYT1, FAM47E-STBD1, FBXO16, FBXO7, FKBP2, FTL, FXYD2, G6PC2, GABARAP, GAD2, GAPDH, GDI1, GJD2, GNAO1, GNAS, GNG2, GNG4, GPX1, GPX3, GSN, GUCY1B1, H3-5, HADH, HLA-A, HOPX, HSP90AB1, IAPP, IDS, IGF2, INA, INS, INSM1, KCNH2, KCNK16, KCNMA1, KIF1A, LARGE2, LDLRAP1, LGALS3BP, LMO1, LRP11, MAFA, MAFB, MAN1C1, MAP1B, MAP2, MAPRE3, MAPT, MIA2, MLXIPL, MXRA7, MYO1D, NAXE, NBEA, NDUFAF8, NEUROD1, NFASC, NFIC, NKX2-2, NLRP1, NOP53, NPTX2, NR3C1, NRDC, NUDT3, OLFM1, OTULINL, PAK3, PAM, PAPSS2, PARM1, PARVB, PAX6, PCP4, PCSK1, PCSK1N, PCSK2, PDE4DIP, PEBP1, PEMT, PFKFB2, PFN2, PLCXD3, PLPP5, PPP1R1A, PRELID3B, PREPL, PRUNE2, PSAP, PSD, PTPRN, PTPRN2, QPCT, RAB3B, RACK1, RAP1GAP2, RASD1, RASGRF1, RASSF5, RBP4, RETREG2, RGS16, RGS9, RHBDD2, RNASEK, RPH3AL, RPL13, RPL13A, RPL15, RPL17, RPL19, RPL27A, RPL3, RPL31, RPL37A, RPL4, RPL41, RPL7A, RPL8, RPS11, RPS17, RPS27A, RPS3, RPS4X, RPS6, RRAGD, RTL8A, RTL8C, RTRAF, SCAMP5, SCARB2, SCG2, SCG3, SCG5, SCGB2A1, SCGN, SEC24D, SELENOF, SELENOH, SELENOK, SELENOT, SELENOW, SERINC1, SEZ6L2, SH3GL2, SHISAL2B, SLC22A17, SLC2A13, SLC30A8, SLC39A14, SLC6A17, SLC6A6, SLC7A5, SLC7A8, SMARCA2, SMIM29, SMPD1, SNAP25, SORL1, SPRYD3, SPTB, SRPRA, SST, STMN2, STMP1, STX1A, STXBP1, SURF4, SUSD4, SYNGR4, SYP, SYT13, SYT16, SYT4, SYT5, SYT7, TAGLN3, TBPL2, TENT5C, TGFBR3, TIMP2, TMED10, TMED3, TMEM109, TMOD1, TPD52, TPPP3, TPT1, TRIR, TSC22D1, TSPAN1, TSPAN7, TSPYL2, TTR, TUBA1B, UCHL1, UCN3, VAMP2, VAT1L, VEGFA, VGF, VLDLR, VOPP1, WDR83OS, WNT4, XBP1, ZNF395

Column: EMS126856-supplement-Supplementary_Data_Set_3.xlsx-7_endocrine_ligth_green-Names
Caption: data set confirmed the presence of ductal cell subtypes in the PDLOs (Fig. 7a, **Supplementary Data 3**)
Genes (290): ABCC8, ADCYAP1, ANXA6, APLP1, APOBEC2, AQP3, ARFGEF3, ASB4, ATP5F1A, ATP5F1B, ATP5F1C, ATP5F1D, ATP5F1E, ATP5IF1, ATP5MC1, ATP5MC2, ATP5MC3, ATP5ME, ATP5MF, ATP5MG, ATP5MJ, ATP5MK, ATP5PB, ATP5PD, ATP5PF, ATP5PO, BAALC, BAIAP3, BCHE, BEX1, BEX3, BMP5, C1QL1, C2CD4A, CA8, CACNA1A, CACNA2D1, CADPS, CALY, CAMK2B, CAMK2N2, CBLN4, CCNQ, CD99, CDK5R2, CELF3, CHGA, CHGB, CLIP3, CNIH2, COPS9, COX17, COX7A1, COX8A, CPE, CPLX2, CRIP2, DAP, DHRS2, DIRAS3, DMAC1, DNAJA4, DNAJC12, DUSP26, ECEL1, EDN3, EEF1A1, EEF1A2, EEIG1, ELAPOR1, ELAVL4, ELOB, ELOC, ENPP2, ERO1B, ETFRF1, ETV1, FAM47E-STBD1, FBXO16, FGF14, FXYD2, GABARAP, GABRB3, GAD2, GALNT8, GAP43, GAPDH, GCH1, GDI1, GNAO1, GNAS, GNG2, GNG4, GPX1, GPX3, H3-5, HADH, HDGFL3, HEPACAM2, HOPX, IAPP, IDS, IGF2, INA, INS, INSM1, ISL1, KCNH2, KCNMA1, LEPR, LMO1, LY6H, LYSMD2, MAP1B, MAP2, MAP6, MAPRE3, METRN, MIF, MRPS24, MXRA7, MYO3A, NAXE, NDUFAF8, NENF, NEUROD1, NEUROG3, NKX2-2, NLRP1, NOL4, NOP53, NPTX2, NPY, NR0B1, NSD3, NSG1, NSMCE3, NUDT3, PAK3, PAM, PAPPA2, PARM1, PARVB, PAX6, PCP4, PCSK1, PCSK1N, PCSK2, PEBP1, PEMT, PIPOX, PLCXD3, PLPBP, PLPP5, PLPPR2, PON3, PPP1R1A, PRAF2, PRELID3B, PREPL, PSD, PTPRN, PTPRN2, QDPR, QPCT, RAB3B, RAB4B, RACK1, RASD1, RBP4, RFX6, RGS17, RGS2, RGS9, RIMS2, RIPPLY2, RNASEK, RPH3AL, RPL13, RPL13A, RPL15, RPL17, RPL19, RPL23, RPL23A, RPL24, RPL27A, RPL3, RPL30, RPL31, RPL37A, RPL41, RPL6, RPL7A, RPL8, RPS10, RPS11, RPS12, RPS17, RPS2, RPS23, RPS24, RPS25, RPS27A, RPS29, RPS3, RPS3A, RPS4X, RPS6, RPS7, RPS8, RRAGD, RTF2, RTL8A, RTL8C, RTRAF, RUNDC3A, RUNX1T1, SCAMP5, SCG2, SCG3, SCG5, SCGN, SEC11C, SELENOF, SELENOH, SELENOK, SELENOM, SELENOS, SELENOT, SELENOW, SEPTIN5, SEZ6L, SHISAL2B, SLC22A17, SLC30A8, SLC6A17, SMIM29, SMOC1, SNAP25, SNRPN, SORL1, SPRYD3, SRPRA, SST, SSTR1, STMP1, STX1A, STXBP1, SUMO4, SVIP, SYNGR4, SYP, SYT13, SYT4, SYT5, SYT7, TAGLN3, TBPL2, TCEAL2, TENT5A, TIMP1, TMED6, TMEM130, TMEM176A, TMEM176B, TMOD1, TOMM7, TOX, TPD52, TPPP3, TPT1, TRAPPC5, TRIR, TSPAN7, TSPYL2, TTR, TUBA1A, TUBA1B, TUBA4B, TUNAR, UBE2QL1, UCHL1, UFD1, VAMP2, VAT1L, VGF, VOPP1, VWA5A, WDR83OS

Column: EMS126856-supplement-Supplementary_Data_Set_3.xlsx-8_progenitor_turquoise-Names
Caption: data set confirmed the presence of ductal cell subtypes in the PDLOs (Fig. 7a, **Supplementary Data 3**)
Genes (291): ADH5, AFDN, ALDH7A1, ANAPC16, ANGPT2, ANP32B, ANP32E, AP2S1, APEX1, APOE, APRT, ARF5, ARGLU1, ARHGEF19, ARL3, ATOX1, ATP5F1A, ATP5F1B, ATP5F1C, ATP5F1D, ATP5F1E, ATP5IF1, ATP5MC1, ATP5MC2, ATP5MC3, ATP5ME, ATP5MF, ATP5MG, ATP5MJ, ATP5PD, ATP5PF, ATP5PO, BEX2, BEX3, BEX4, BOD1, BPTF, BRD8, BTBD3, BTF3L4, BTG1, C1QBP, CADM1, CBX1, CBX3, CBX5, CCND1, CCT2, CDC26, CDK4, CDKN3, CENPV, CENPX, CHCHD1, CIAO2B, CKS2, CLNS1A, CNN3, COL21A1, COL2A1, COMMD2, COMMD6, COPS9, COX20, COXFA4, CSPP1, CSRP2, CTBP2, CTNNBIP1, CTXN1, CYB5A, CZIB, DBI, DCX, DDAH2, DIO3, DLK1, DMKN, DNAJC19, DNAJC21, DUSP5, DYNLT2B, EBPL, ECE1, EEF1E1, EIF3E, EIF3F, EIF3K, ELOB, EPC1, ERBB3, ERG28, F3, FABP5, FAM229B, FERMT2, FLRT2, FMC1, FN1, GCA, GCSH, GLRX5, GMNN, GNG5, GTF2I, H2AZ1, H2AZ2, HES1, HEY1, HIBCH, HIKESHI, HMGA2, HMGB2, HMGB3, HMGN1, HMGN2, HMGN3, HNRNPA2B1, HNRNPDL, HNRNPH1, HNRNPH3, HSD17B11, HSPD1, HSPE1, ID1, ID3, IGF2BP1, IGF2BP2, IMMP1L, ITGAE, JAG1, KIRREL2, KMT2E, LAMTOR4, LAP3, LAPTM4B, LDHB, LRATD1, LSM2, LSM4, LSM5, LSM6, LSM7, LSM8, LUC7L3, LYPD6B, MAGOH, MARCKS, MARCKSL1, MCRIP1, MDK, MESD, MEST, MGST1, MICOS10, MICOS13, MNX1, MRPL11, MRPL51, MRPL52, MRPS26, MT-ND3, MT-ND4L, MT-ND6, MYL6B, NASP, NDUFA12, NDUFAF8, NECTIN3, NETO1, NFE2L3, NIPSNAP1, NKX6-1, NME1, NRARP, NRDC, NREP, NUCLEOLIN, NUDCD2, NUTF2, ODC1, OSTC, PABPN1, PAFAH1B3, PAXX, PCBD1, PDCD5, PDX1, PFDN5, PHGDH, PKDCC, PNISR, POLR1D, POLR2J, PRDX2, PRDX6, PRKDC, PRMT1, PROX1, PRXL2A, PSIP1, PSMA4, PTF1A, PTGES3, PTMS, QSOX1, RACK1, RALYL, RANBP1, RBIS, RBM8A, RBPJ, RCN2, RERE, REX1BD, RHOBTB3, RPA3, RPL22L1, RPS4Y1, RTRAF, SAMD5, SAP30, SEC11A, SELENOH, SELENOW, SEM1, SEPTIN7, SERINC5, SF3B6, SINHCAF, SIVA1, SLC25A3, SLC4A4, SMARCC1, SMC3, SMIM14, SMIM26, SNRPD1, SNRPE, SNRPF, SORD, SOX11, SOX9, SRM, SRP9, SRRM1, SRRM2, SRSF10, SRSF3, SRSF5, SRSF7, SRSF9, SSB, SSBP1, SSBP2, STAT1, STIM2, STMN1, STMP1, STOML2, SUMO1, SVBP, TAF1D, TCF7L2, THYN1, TIMM13, TIMM8B, TMEM167A, TMEM230, TMEM256, TMSB15A, TPRKB, TRIR, TSPAN6, TTN, TTYH1, TUBB2B, TUT4, U2SURP, UGDH, UQCC2, UTRN, VCAN, VIL1, WASF3, WNK2, XRN2, YBX3, ZFP36L2, ZNF428, ZNF738

Column: EMS126856-supplement-Supplementary_Data_Set_3.xlsx-9_endothelial_light_blue-Names
Caption: data set confirmed the presence of ductal cell subtypes in the PDLOs (Fig. 7a, **Supplementary Data 3**)
Genes (299): ABI3, ACKR3, ACVRL1, ADAMTS4, ADAMTS9, ADGRF5, ADGRL4, AFAP1L1, ANGPT2, ANGPTL2, APP, ARHGAP29, ARHGAP31, ARHGDIB, ARHGEF12, ARPC1B, ATP5F1B, ATP5F1D, ATP5F1E, ATP5MC2, ATP5MG, ATP5PF, B2M, BCL6B, BMPR2, BRI3, BST2, CALCRL, CAVIN1, CCDC85B, CD34, CD40, CD59, CD81, CD9, CD93, CDH5, CDK17, CDK2AP1, CDKN1A, CLDN5, CLEC14A, CLIC4, CNRIP1, COL15A1, COL18A1, COL4A1, COL6A2, CPNE2, CRIP2, CSNK1E, CTHRC1, CXCR4, CYP1A1, DAB2, DCHS1, DLC1, DLL4, DOCK4, DOCK6, DOCK9, DYSF, ECE1, ECSCR, EFNA1, EFNB1, EGFL7, EHD4, ELK3, ELOB, EMCN, EMP1, ENG, EPAS1, ERG, ESAM, ESM1, ETS1, ETS2, EVA1B, FABP5, FAM167B, FAM43A, FGD5, FKBP1A, FKBP1C, FLT1, FLT4, FOSL2, FSCN1, FXYD5, FZD4, GASK1B, GIMAP4, GJA1, GJA4, GMFG, GNAI2, GNG11, GPR4, GPX1, GRAMD1A, GYPC, H3-3A, HBEGF, HIC1, HK1, HLA-A, HLA-B, HLA-C, HLA-E, HLA-F, HLX, HMOX1, HSPB1, HSPG2, HTRA1, HTRA3, HYAL2, ICAM1, ICAM2, ID3, IFI16, IFI27, IFITM1, IFITM2, IFITM3, IGFBP4, IGFBP7, IL32, IL3RA, IL6ST, INS, INSR, ITGA1, ITGA2, ITGA5, ITPKB, ITPRIP, ITPRIPL2, JAG2, JUNB, JUP, KANK3, KCNN3, KDR, KLF2, LAMA4, LAMC1, LDB2, LGALS1, LMO2, LRRC32, LRRC8C, LXN, MAP1S, MCAM, MEF2C, MGAT1, MMP14, MMP2, MMRN2, MSN, MSX1, MYCT1, MYH9, MYLK, NDST1, NFKBIA, NHERF2, NIBAN2, NOTCH1, NOTCH4, NOVA2, NQO1, NRP2, PARVB, PASK, PCBP1, PCDH1, PCDH12, PDGFB, PEA15, PECAM1, PGF, PIM3, PKIG, PLAU, PLEKHO1, PLOD1, PLPP1, PLPP3, PLVAP, PLXNA2, PLXND1, PMEPA1, PNP, PODXL, PPM1F, PPP1R15A, PPP1R18, PRDM1, PREX1, PRSS23, PTMA, PTPRB, PTPRE, PXDN, PXN, RAB13, RAB31, RAB5C, RAC1, RACK1, RAI14, RAMP2, RAP1A, RAPGEF1, RASIP1, RFLNB, RGCC, RHOA, RHOJ, RIPOR1, RNASE1, RNASEK, ROBO4, RPL23, RPLP2, RPS17, RPS28, RPS6KA2, S1PR1, SEC14L1, SELENOH, SELENOW, SEMA3F, SERPINE1, SERPINH1, SERTAD1, SGK1, SH2B3, SH2D3C, SH3BP5, SHC1, SLC12A7, SLC2A3, SLC43A3, SLC44A2, SMAD6, SNAI1, SNRK, SOCS3, SOX17, SOX18, SOX7, SPARC, SPRY4, SPTBN1, SQSTM1, SRGN, SST, STC1, STING1, STOM, SWAP70, SYNPO, TAGLN2, TAMALIN, TCF4, TCIM, TGFB1I1, TGFBR2, THBD, THBS1, TIE1, TIMP3, TLNRD1, TM4SF1, TMEM109, TMEM204, TMEM255B, TMSB10, TMSB4X, TNS1, TP53I11, TUBA1B, TUBB6, UBALD2, UBB, UNC5B, UPP1, VAT1, VIM, VWA1, VWF, WWTR1, YES1, ZEB1

Column: EMS126856-supplement-Supplementary_Data_Set_6.xlsx-IF-p_IHC-p-Antibody
Caption: ethanol series followed by either heat-mediated or enzymatic antigen retrieval, depending on the antibody (**Supplement Data 6**)
Genes (32): AMY2A, AQP5, ARL13B, BICC1, CA2, CDH1, CFTR, CHGA, CLDN1, COL4A1, FLNB, GATA6, HNF1B, KRT19, KRT7, KRT8, MMP1, MUC1, MUC13, MUC2, MUC5AC, MUC6, NKX6-1, PDX1, POU5F1, SCTR, SOX2, SOX9, TFF1, TJP1, VIM, ZEB1

Column: EMS126856-supplement-Supplementary_Data_Set_6.xlsx-ICC-IF-Antibody
Caption: ethanol series followed by either heat-mediated or enzymatic antigen retrieval, depending on the antibody (**Supplement Data 6**)
Genes (9): CDH1, CFTR, CLDN1, COL4A1, KRT19, MUC13, PDX1, SOX9, TJP1

Column: EMS126856-supplement-Supplementary_Data_Set_4.xlsx-Supplemantary_Figure_11-Data_Supplementary_Figure_11
Caption: by immunostaining and label-free mass spectrometry on bulk PDLOs (Fig. 5b; Supplementary Fig. 7a; **Supplementary Data 4**)
Genes (186): ABCE1, ACTL6A, ACTN4, ADAM10, ADGRG6, AGPS, AHNAK, AK2, ANXA2, ANXA3, AP3S1, AREG, ARF6, ARHGAP18, ARMC10, ARPC3, ASAP2, ASCC1, ASPH, BLVRB, CAB39, CAPN1, CAPN2, CASK, CASP14, CAST, CBX3, CCDC43, CCDC6, CD2AP, CD59, CD9, CDH3, CDK1, CDK6, CKS1B, CNBP, COLGALT1, COMMD2, COPB1, COPB2, CTNNA1, CTNND1, CTSV, DARS1, DDX21, DERA, DIAPH1, DKK1, DR1, DSG2, ECM1, EFNB1, EFNB2, EIF2A, EIF2AK2, EIF2S1, EPB41L1, ERO1A, EZR, FLNB, FLRT3, FXR1, GART, GLUD1, GMPS, GNPNAT1, HMGA1, HMGB2, HNMT, HNRNPL, IARS2, IGF2BP2, IL1RAP, IPO7, IQGAP1, ITGAV, JAG1, KIAA1217, KIF23, KPNA4, KRT13, KRT16, KRT18, KRT19, KRT7, KRT8, LAMC2, LDHA, LDLR, LMO7, LRRC1, LRRC59, LYPLA1, MCM4, MCMBP, MET, METAP1, MSH2, MTDH, MTHFD1, MTPN, MYL12B, MYO1E, MYOF, NAA50, NAMPT, NCAPG, NCKAP1, NHSL3, NLN, NLRP2, NUDCD1, OPA1, P4HA1, PAFAH1B2, PAIP1, PAK2, PCDH1, PDCD10, PGK1, PGM1, PHF6, PICALM, PKM, PKP3, PLAU, PLBD1, PLS1, PLS3, PPP1R14B, PPP3CA, PRKCI, PRMT5, PTPRK, PUDP, PYGL, RAB10, RAB27B, RAB6A, RAB7A, RAC1, RACGAP1, RALA, RFC4, ROCK1, RPE, RPL35A, RRAS2, S100A10, S100A16, S100P, SDC4, SDCBP2, SEMA3C, SERPINB3, SERPINB4, SERPINB5, SERPINB7, SF3B6, SFN, SLC2A1, SLK, SNX6, SPP1, SRI, SSRP1, STAT1, STK24, TATDN1, TES, TFG, TMOD3, TOP2A, TPM3, TPM4, U2SURP, UBE2H, UBE2K, UBE2L6, VCL, VPS26A, YAP1, YES1, YWHAG, YWHAZ

Column: EMS126856-supplement-Supplementary_Data_Set_4.xlsx-Supplemantary_Figure_11-Unnamed_1
Caption: by immunostaining and label-free mass spectrometry on bulk PDLOs (Fig. 5b; Supplementary Fig. 7a; **Supplementary Data 4**)
Genes (87): ACADSB, ACADVL, ADD1, ALDH9A1, AP2A2, ARID3A, ATOX1, ATP6V0D1, CD81, CHGA, CHLSN, CIRBP, CLSTN3, CNPY2, CRMP1, DCXR, DPP7, DYNLL2, ENPP5, F10, FLYWCH2, FN3K, GALT, GGA1, GOLGA3, GPX4, HCFC1, HDGFL2, HNRNPA0, INTS3, IRGQ, KLC1, LRSAM1, LUC7L, LUC7L3, MAGED2, MAP1S, MAVS, MBD3, MICAL1, MT-CO2, MTA1, NAGLU, NCAM1, NCOA5, NEK9, NISCH, NXF1, PABPN1, PALM, PAXX, PEBP1, PELP1, PFDN5, PGPEP1, PITPNA, PLCG1, PLD3, PMPCA, PRKACA, PRPSAP2, PSPH, PTPRS, QTRT1, RAB11B, RABL6, RANBP3, RBM10, RBM14, SAFB, SDSL, SEPHS1, SGSH, SLC25A4, SLC38A10, SNRNP70, SORBS3, SUOX, TBC1D13, TBCB, TCEAL5, TERF2IP, TIMM13, TRIM25, UNC119B, VPS18, ZNF428

Column: EMS126856-supplement-Supplementary_Data_Set_4.xlsx-Supplemantary_Figure_11-Unnamed_3
Caption: by immunostaining and label-free mass spectrometry on bulk PDLOs (Fig. 5b; Supplementary Fig. 7a; **Supplementary Data 4**)
Genes (13): ATP6V0D1, ENPP5, MAGED2, MAP1S, MICAL1, PFDN5, PRKACA, PSPH, RANBP3, SORBS3, SUOX, TBCB, VPS18

Column: EMS126856-supplement-Supplementary_Data_Set_4.xlsx-Supplemantary_Figure_11-Unnamed_4
Caption: by immunostaining and label-free mass spectrometry on bulk PDLOs (Fig. 5b; Supplementary Fig. 7a; **Supplementary Data 4**)
Genes (39): ADGRG6, AHNAK, ANXA2, ANXA3, AREG, CAPN1, CAPN2, CASK, CAST, CCDC6, CD59, EPB41L1, EZR, FLNB, HNMT, IGF2BP2, ITGAV, JAG1, KIAA1217, KRT18, KRT19, KRT7, KRT8, LDLR, LMO7, LYPLA1, MTPN, MYL12B, MYOF, PICALM, PKP3, PLS1, PLS3, PRKCI, RAB27B, RPE, S100A10, VPS26A, YAP1
